Paper: PMC7131892 (part 10 of 222)
Gene lists read by software from the paper's tables and supplementary files (Rummagene). Names were converted to human gene symbols, whatever the organism studied; row order is not kept.

Column: NIHMS1554664-supplement-Sup_DataSet_5.xlsx-GO_ASD-Unnamed_61
Caption: top of the list by performing an incremental enrichment analysis (Methods, see Supplementary Data 4–**5**)  Supplementary Data 5 Gene ontologies of brain disorder risk genes based on cMAGMA
Genes (75): ABCA1, ANO5, ARFIP2, BTBD18, CAPZA2, CASC3, CCP110, CDC14A, CHORDC1, CHRNB2, COG8, COMT, DDX23, DDX25, DEFA1, ELOVL3, EPB41, ERC1, ETFDH, FASLG, FRMD4B, FZD2, GFM2, GNAT1, HAS2, ICOS, IFNE, IGF2R, IGHMBP2, IL10, KCNK2, KDM5B, LDLRAP1, LELP1, LGI3, LILRA4, LPL, LRFN2, MCM4, MCM9, MFN2, MIMS2, MTHFD1L, MTOR, NAA38, OCA2, OR2A4, P2RX7, PDE9A, PELI1, PERP, PHLDA2, PTPRJ, PTPRZ1, RAG2, RBSN, RPL18A, RUVBL2, SAP18, SDC1, SIRT4, SLC9A1, SMAD3, SMARCA2, SNX5, SUN2, SYNJ1, SYT12, SYVN1, TESK1, TIMM17A, TPGS1, TULP3, TWF1, USP5

Column: NIHMS1554664-supplement-Sup_DataSet_5.xlsx-GO_ASD-Unnamed_62
Caption: top of the list by performing an incremental enrichment analysis (Methods, see Supplementary Data 4–**5**)  Supplementary Data 5 Gene ontologies of brain disorder risk genes based on cMAGMA
Genes (76): ABL1, AP2A2, AP2M1, AP3B1, APAF1, APOB, ARPC1A, ATP5MC2, ATR, AXIN2, BAG2, BBS5, BCL11A, BMP4, CABP1, CAV3, CBL, CCN2, CCNE1, CD2, CHMP2B, CPLX1, DAB2IP, DCTN1, DEFA3, DHX40, DLG4, DRG1, DUSP15, EPB41L2, EPHX2, FGD5, FGF8, FRS2, HOXA9, HSF1, HSPA8, IFNA1, IFNA10, IL11, INSR, IRAK3, IRS2, ITGA4, KBTBD13, KCNJ3, KMO, MCM3, MRPL58, MRPS33, NBAS, NCOA3, NEFH, NOP53, OPRK1, PALD1, PC, PCDH12, PDXP, PEX19, PITPNB, PRKACG, PRKN, PTK2B, PTPN2, RPLP0, SCN1A, SEC61B, SFRP1, SHANK1, SLC26A9, SPRR2E, SPTBN4, SZT2, VPS16, ZFP36L1

Column: NIHMS1554664-supplement-Sup_DataSet_5.xlsx-GO_ASD-Unnamed_63
Caption: top of the list by performing an incremental enrichment analysis (Methods, see Supplementary Data 4–**5**)  Supplementary Data 5 Gene ontologies of brain disorder risk genes based on cMAGMA
Genes (75): ABCA1, ABCB10, ADAM2, ADGRB1, APOB, ARPC5, ASCC3, BABAM1, BLVRB, C1QBP, CADPS, CARD11, CDK6, CEBPE, CHRM3, COL16A1, CSNK1A1, CTBP2, DBN1, DCT, DEFA1B, EDN1, EEF1A1, EFNB3, FGF23, FZD5, FZD8, GABRG3, GFM1, GPC6, HIPK3, HNRNPK, IFI30, IFNA10, IGSF21, INSIG1, IRS1, KATNA1, KCNB1, KLHL41, LCE1F, LIAS, LIN28B, LYN, MAPK8, MAST2, MED1, MTARC2, MTOR, MYH9, NDUFB2, NRP1, OPRL1, PFKFB2, PIK3CA, PPP1CC, PPP3CB, PRKCE, PRPF40B, PTPRO, RBM46, RNF34, RPS15, RPS23, RUVBL1, SGCB, SHANK2, SNCA, SRC, SYT12, TLR2, TMEM14A, TRPC4, TWF2, VAV3

Column: NIHMS1554664-supplement-Sup_DataSet_5.xlsx-GO_ASD-Unnamed_64
Caption: top of the list by performing an incremental enrichment analysis (Methods, see Supplementary Data 4–**5**)  Supplementary Data 5 Gene ontologies of brain disorder risk genes based on cMAGMA
Genes (74): ADNP, AKR1C1, ALDH1A2, AMH, AMOTL2, ANXA2, ARHGAP32, ARPC2, ATP6V1G1, CAD, CARD9, CARHSP1, CASP2, CD28, CHRNB2, CKS2, CLCNKB, CNR1, COL6A3, CORO1C, CRAT, CRHBP, DDX5, DYNLL2, ECE1, EPHB2, FYCO1, GIGYF2, HAP1, IFNA7, ITGB1BP1, ITPKA, KCNT2, KEAP1, LCE3C, LIPC, LPGAT1, MAGOHB, MAP2K6, MCRS1, MINPP1, MYH6, NDC80, NHEJ1, NHLRC1, NME8, NPM1, NRG4, P2RX4, P2RY6, PCBP4, PCCA, PDCD6, PLCG1, PTPN14, RAB10, RAB4A, RASSF7, RPL22, RPL28, SPOUT1, SPRR2A, STX1B, SUB1, TCEA2, TFPT, THRA, TMED3, TWIST1, TYRO3, UBE3A, USP19, WASF2, ZNRF3

Column: NIHMS1554664-supplement-Sup_DataSet_5.xlsx-GO_ASD-Unnamed_65
Caption: top of the list by performing an incremental enrichment analysis (Methods, see Supplementary Data 4–**5**)  Supplementary Data 5 Gene ontologies of brain disorder risk genes based on cMAGMA
Genes (71): ACBD7, ACSL3, ACTR2, AMN, ANO9, AURKC, AVIL, BAX, BECN1, CACNB2, CAMKK2, CBARP, CCNT2, CIB2, CTNND1, CTTN, DOCK7, DUSP16, ECT2, EFTUD2, EGR3, EIF1, EPB42, EREG, F3, FXYD2, GAN, GLMN, GNAO1, GOLGA2, GRIN2C, HMGN1, IFNA14, IFNA2, LCE3C, LHPP, MAPT, MBD4, MRPS18A, MYO1A, NUP62, PABPC4, PHF21A, PIK3CD, PIWIL2, PLSCR3, PRKCA, PRMT1, PRP4K, PSEN1, PSMD14, PTPN2, PTPRK, RAB14, RAB32, RAD50, RAE1, RANBP1, ROR1, RPA3, RPH3AL, RPL19, RPS17, SDK1, STIL, STK40, STXBP5, TBX15, THEM4, TOR1AIP2, USP42

Column: NIHMS1554664-supplement-Sup_DataSet_5.xlsx-GO_ASD-Unnamed_66
Caption: top of the list by performing an incremental enrichment analysis (Methods, see Supplementary Data 4–**5**)  Supplementary Data 5 Gene ontologies of brain disorder risk genes based on cMAGMA
Genes (70): ABCG5, ADAMTS2, ARG1, AURKA, BTC, CACNB2, CACNB3, CLSTN3, DDX28, DERL3, DRD2, EIF1AD, ENPP1, EPM2AIP1, EPS15, ERMN, EZH2, FASLG, FGF6, FRG1, FRMD4B, FZD9, GABRA5, GOLGA2, HAUS3, HNRNPC, IFIH1, IFNA13, IK, JAG2, KLF2, MAP7, MAPK1, MICAL1, MTHFR, MTMR4, MYOD1, NCOR2, NF1, NR4A1, PDCL3, PDS5B, PIN1, PLA2G6, PSMA2, PTGIS, PTPN6, PTPRR, RPS26, RYR2, S100B, SAPCD2, SDC4, SHANK1, SIRT1, SLN, SOAT2, SOX9, SPEF1, SPRR2F, SREBF2, SRSF12, TCF7, TEPSIN, TGFB1, TGFB2, TJP2, TRAF6, TUBA1A, YWHAE

Column: NIHMS1554664-supplement-Sup_DataSet_5.xlsx-GO_ASD-Unnamed_67
Caption: top of the list by performing an incremental enrichment analysis (Methods, see Supplementary Data 4–**5**)  Supplementary Data 5 Gene ontologies of brain disorder risk genes based on cMAGMA
Genes (68): ABCC12, ADA, ADD1, ATP5F1D, BMP1, C2CD4A, CBLN2, CD19, CD274, CHD5, CHMP2B, CLCNKA, CUL2, DAZL, DCPS, DISP3, DUSP3, EIF2S3B, EPO, EPS15L1, FBXO5, FGFR1OP2, FOXA1, FOXO3, GABRB3, GMCL1, GNA13, IFNA17, INSIG2, IRS2, KIF3B, KLHL24, MAGI2, MEF2C, MICAL1, MTOR, OSM, P4HTM, PCDH15, PELI1, PPP2R1A, PRKN, PRKRIP1, PRRT2, PTPRD, RAB34, RAC1, RDX, RNF20, RPL10A, RUNX2, RUVBL2, SF3B1, SFTPC, SH2B2, SH3BP1, SLC26A9, SLC30A1, SOX4, SUMO1, TAMALIN, TGFBR1, TMEM170B, TPX2, TUBA1C, UBE2O, WHRN, ZFP36L1

Column: NIHMS1554664-supplement-Sup_DataSet_5.xlsx-GO_ASD-Unnamed_68
Caption: top of the list by performing an incremental enrichment analysis (Methods, see Supplementary Data 4–**5**)  Supplementary Data 5 Gene ontologies of brain disorder risk genes based on cMAGMA
Genes (66): ABCA8, ACBD4, ADA, AGO1, AP2A1, ARPC1B, ATXN2, BCR, BMP4, BRSK2, C2CD4B, DOCK9, DYRK1A, EDN2, FRK, GABRD, GATA4, GPAM, GRB2, GRIA2, GTF2F1, HBZ, IFNA1, IFNA4, IFT56, IL7R, IVNS1ABP, KLHL1, KRT19, KRT8, LATS1, LRP2, LRTM1, MACROH2A2, MALRD1, MAPRE1, MYH3, NDUFB7, NFE2L2, NUP98, P2RX7, PACSIN2, PCSK9, PIKFYVE, PPARA, PPP1CB, RAB10, RFX2, RIGI, RPL34, RPS27L, RPS6KB1, S100A11, SCN2A, SCN3B, SHANK2, SPTBN5, STK38, TCEA1, TEK, TRAPPC9, TRIOBP, TTF2, UBASH3B, VIL1, YOD1

Column: NIHMS1554664-supplement-Sup_DataSet_5.xlsx-GO_ASD-Unnamed_69
Caption: top of the list by performing an incremental enrichment analysis (Methods, see Supplementary Data 4–**5**)  Supplementary Data 5 Gene ontologies of brain disorder risk genes based on cMAGMA
Genes (66): ADA2, AKAP1, APOC1, ASS1, ATP1B1, ATP5IF1, BAG2, BCAS2, CAMK2N1, CARD11, CCL2, CD28, CDH2, CES3, CLASP2, CLCN1, CTNNB1, DDX59, EIF3CL, ENTPD5, EPHA4, EPS8, ERMN, FLRT3, FUS, GATA3, GCGR, GCH1, GCOM1, GGA1, HIP1, HMOX1, HTR3A, HYAL3, INPP4B, KCNJ5, KRT9, LCAT, MAPRE3, PALB2, PICK1, POLR2A, PRPF40B, PTPRN2, RGS19, RPL5, RPS13, RPS23, RPS29, RUVBL1, SACK1D, SHMT2, SMURF1, SNCA, SNX5, SON, SOX9, SPAM1, SPOUT1, SYT3, TIMM13, TLR9, TTK, VPS45, XRN2, ZAP70

Column: NIHMS1554664-supplement-Sup_DataSet_5.xlsx-GO_ASD-Unnamed_70
Caption: top of the list by performing an incremental enrichment analysis (Methods, see Supplementary Data 4–**5**)  Supplementary Data 5 Gene ontologies of brain disorder risk genes based on cMAGMA
Genes (66): ABI1, ACOT7, ACSS2, ACTR3, AMPD3, APOC2, ATOX1, ATP6V1C2, CATSPER2, CCDC62, CD3E, CISD1, CPEB1, CPSF4, DPYD, DRD3, DUSP2, DUSP22, ELP2, ENOX1, ERBB4, FBXW7, FLRT1, FNBP1L, FSCN3, GRHL2, HBEGF, HELLS, IFNA7, JCAD, KDM2B, KRT18, KRT20, LPL, LRRTM2, MAGOHB, MAP4K2, MAPT, MUL1, NPLOC4, NTRK1, NUP62, P2RX6, PACS1, PARK7, PAX8, PLAU, PPP1R3G, PRPF3, PSMD11, PTPMT1, PTPN12, RAE1, RANGAP1, RPL41, RPL6, SCAMP5, SEH1L, SGCD, SLC26A6, TLR4, TMUB1, TNFRSF13B, VAPA, WDR5, XBP1

Column: NIHMS1554664-supplement-Sup_DataSet_5.xlsx-GO_ASD-Unnamed_71
Caption: top of the list by performing an incremental enrichment analysis (Methods, see Supplementary Data 4–**5**)  Supplementary Data 5 Gene ontologies of brain disorder risk genes based on cMAGMA
Genes (64): ABCG8, ACSL3, AGAP2, ANXA1, ANXA2, APOB, BAALC, C2CD5, CACNG2, CAVIN4, CCR2, CHMP5, CIRBP, CLK4, CPLX1, CRYZL1, EIF6, EXOC6, FBXO7, FGFRL1, FRMD5, FXYD1, GCN1, GOLGA3, HMGCR, HOMER1, HRH1, IFNA14, IFNA21, IFNA7, KAT2A, KATNAL1, KIF20B, LCK, LRP1, MAFB, MIF, NOBOX, NR1H2, PITPNM2, PLA2G4F, PPP1R3E, PRODH, PTBP2, PTPDC1, PTPN11, PTPN5, RNF19B, RPS28, SCN5A, SEC24C, SLC34A1, SNX6, SPEF1, SRSF9, STRN, SYT3, TNFSF13, TPBG, TRIM9, TWF2, VASP, ZPR1, ZRANB3

Column: NIHMS1554664-supplement-Sup_DataSet_5.xlsx-GO_ASD-Unnamed_72
Caption: top of the list by performing an incremental enrichment analysis (Methods, see Supplementary Data 4–**5**)  Supplementary Data 5 Gene ontologies of brain disorder risk genes based on cMAGMA
Genes (58): ACLY, ACTG1, ACVR1B, APOBR, ATP6V1B2, CACNB3, CCND1, CD244, CDH2, CECR2, CHGA, DDX54, EYA3, GABRB3, GALNTL5, HCK, IFNA13, IFNA14, INS, ITK, KCND3, LCK, LYN, MAGOH, MICAL1, MICAL3, MIMS2, MMRN1, NCOA1, NTRK2, OVOL2, PARD3B, PDGFB, PITPNM3, PPP2CA, PRKDC, PXN, RAMP2, RBM24, RHBDF2, RPL23, RPS12, RUVBL2, SLC25A1, SLC26A3, SLC6A2, SMURF2, SNX18, SRC, SYF2, TCHP, TLN2, TNS2, TPGS1, UCHL5, ZFP36, ZIC1, ZW10

Column: NIHMS1554664-supplement-Sup_DataSet_5.xlsx-GO_ASD-Unnamed_73
Caption: top of the list by performing an incremental enrichment analysis (Methods, see Supplementary Data 4–**5**)  Supplementary Data 5 Gene ontologies of brain disorder risk genes based on cMAGMA
Genes (58): ARHGEF2, ATP6V0A2, ATP6V0D2, CDC25C, CFL1, CNKSR1, DAG1, DDX39A, DGAT1, DLD, DLL4, DOC2B, DRD2, EZR, F10, FLRT1, FXYD5, FZD2, GCAT, GLI1, GOLPH3, HIP1R, HTR3A, IFNA13, IFNA17, IL5, IL6, IRS2, KCNG4, KLHL42, KRT2, LGI4, MACROH2A1, MAPRE1, MGAM, MMP9, MSTO1, NAA80, PPM1H, PPP1R3G, PPP1R8, PRKAB2, PRKCD, PRP4K, PVALB, RAB11A, RARA, RASGRP1, RRN3, SIX1, SOD1, SPRY2, TGFBR1, TRIM67, TRPC3, UBOX5, UPB1, USP46

Column: NIHMS1554664-supplement-Sup_DataSet_5.xlsx-GO_ASD-Unnamed_74
Caption: top of the list by performing an incremental enrichment analysis (Methods, see Supplementary Data 4–**5**)  Supplementary Data 5 Gene ontologies of brain disorder risk genes based on cMAGMA
Genes (56): ABCB9, ADGRL3, ALKBH5, ARB2A, ARL6, AURKA, BIRC2, CACNG2, CCR7, CD2, CDKN1B, CHD6, CHMP4B, CYP2D6, DCAF4, DES, DPYSL2, DUSP16, DUSP23, FGF1, HAX1, HRH3, IFNA17, IFNA4, IREB2, KAT2B, KCNAB1, KCNC1, LTBP4, MCFD2, MYADM, NEURL1, P4HB, PCNA, PIP5K1C, PODXL, PPP1R3E, PRKAA1, PRKN, PRMT5, PRODH2, RAC1, RAC2, RAD23B, RHOT1, RP1, SCN1A, SERPINA10, SUN2, SVIP, SYT12, TUBB8B, UCHL1, VPS25, WNT11, YWHAZ

Column: NIHMS1554664-supplement-Sup_DataSet_5.xlsx-GO_ASD-Unnamed_75
Caption: top of the list by performing an incremental enrichment analysis (Methods, see Supplementary Data 4–**5**)  Supplementary Data 5 Gene ontologies of brain disorder risk genes based on cMAGMA
Genes (55): AGT, ANXA2, ATP6V0C, ATP6V1G3, CASP9, CEP76, CHRM2, CHRNA5, CLU, CNOT2, COPS7A, DAZL, DDX27, DLG5, DSTYK, EGLN2, EPHA5, FADS2, FGF3, FLNC, GATA4, GHRL, GTPBP1, HAP1, IGLL1, INS, MTX2, NDRG1, NFAM1, NTSR1, NUDC, PDGFRB, PDPK1, PLA2G2A, PLEC, PLN, PRKAR2A, PRRT2, PSEN2, PTPN13, PTPN6, RARA, RBM25, SLC25A17, SLC37A4, SOS2, SPTBN2, SSX2IP, TFDP2, TGFB2, TMED2, TPX2, USP4, VIRMA, ZMIZ1

Column: NIHMS1554664-supplement-Sup_DataSet_5.xlsx-GO_ASD-Unnamed_76
Caption: top of the list by performing an incremental enrichment analysis (Methods, see Supplementary Data 4–**5**)  Supplementary Data 5 Gene ontologies of brain disorder risk genes based on cMAGMA
Genes (51): ABCA9, ANAPC5, ANXA1, ARPC1B, ARRB2, CDC25A, CDK5RAP2, CHRNB1, COMT, DDX31, DES, EDAR, FERMT1, GRID2, HIF1A, HMOX1, HNRNPK, HSD17B2, ICAM1, IFNA4, NCBP2, NF2, NPRL2, NRDE2, NT5DC3, NTAN1, PEX26, PLA2G2E, POSTN, PTK2B, PTPN6, RAD51C, RGCC, RGS14, RPL24, RPS24, SEC24C, SLC2A1, SLC2A4, SNCA, SPRY2, SRC, STMN2, TAS2R16, TIMM9, TYRO3, UBE2H, USP5, VPS13C, WDPCP, ZAP70

Column: NIHMS1554664-supplement-Sup_DataSet_5.xlsx-GO_ASD-Unnamed_77
Caption: top of the list by performing an incremental enrichment analysis (Methods, see Supplementary Data 4–**5**)  Supplementary Data 5 Gene ontologies of brain disorder risk genes based on cMAGMA
Genes (52): ABCA6, ADD1, AP2A1, APOBEC3H, BCL2L2, BIRC5, CAP1, CBLB, CHRNA5, CNGB3, CREM, DAB2IP, DUSP7, EFEMP1, EFHC1, FBXO5, FXYD7, GIP, GOLGA3, HNF1A, HOMER1, KL, LDLR, MAPK3, MBD2, MCM8, METTL3, NCALD, OXT, PPL, PRKACB, RABGGTA, RALB, RINL, RNGTT, RPL5, RPS6, SEPTIN4, SF3B1, SMNDC1, SNX3, SSR3, STAM, STX19, SYNM, TLR9, TMED9, TMOD3, TNFRSF21, TUBB6, UQCC1, USP7

Column: NIHMS1554664-supplement-Sup_DataSet_5.xlsx-GO_ASD-Unnamed_78
Caption: top of the list by performing an incremental enrichment analysis (Methods, see Supplementary Data 4–**5**)  Supplementary Data 5 Gene ontologies of brain disorder risk genes based on cMAGMA
Genes (52): ABCA10, ANXA2, CCNK, CHMP4A, CISH, DAB2IP, DUSP18, EPPIN, ETS1, F13B, GIPC1, GNAS, HELB, HSP90AB1, IFT172, ITGA6, KCNS3, KIF11, KLB, LCAT, LEO1, MCFD2, MCM3, MTG2, MYO6, NEFM, NFIB, NTSR1, NUBP1, P2RY1, PNPLA8, PPFIA1, PRKDC, PTP4A1, PTPRD, RB1, RPL3, RPS15, RPS6KB1, SENP6, SLC18A3, SNCA, SPTBN4, SRC, SRPK1, STK16, TIA1, TJP2, TOMM40, TUBAL3, VTCN1, WBP4

Column: NIHMS1554664-supplement-Sup_DataSet_5.xlsx-GO_ASD-Unnamed_79
Caption: top of the list by performing an incremental enrichment analysis (Methods, see Supplementary Data 4–**5**)  Supplementary Data 5 Gene ontologies of brain disorder risk genes based on cMAGMA
Genes (50): ABCA5, ABL1, ACTR8, ACVRL1, ANXA1, APOC2, CHRNB1, CHRNB2, CNOT3, CYP2C9, EPCAM, EPHA4, EPHB1, ERRFI1, EYA4, GDNF, GMNN, HIF1A, HNRNPA1, HNRNPA2B1, HTR2A, IGF2R, IL6ST, KCNMB3, KIF20B, KLC3, KRAS, LNPK, MYO10, NDUFAF5, NTRK2, NUDC, PLCE1, PRKAR1A, PTPN9, RNF114, RTN4IP1, SIRT1, SLC8A1, SMARCA4, SOD1, SPTBN1, SRC, SRSF4, STMN2, SYNM, TBC1D2, TRAPPC6B, UBE2J1, VAPA

Column: NIHMS1554664-supplement-Sup_DataSet_5.xlsx-GO_ASD-Unnamed_80
Caption: top of the list by performing an incremental enrichment analysis (Methods, see Supplementary Data 4–**5**)  Supplementary Data 5 Gene ontologies of brain disorder risk genes based on cMAGMA
Genes (48): AGT, ARHGEF10, ARNT, ASS1, ASTN2, ATP6V1C1, AXIN2, CATSPERG, CDS2, CENPT, CNOT6, CNPY2, CRB1, CYP2C8, DDX25, DICER1, DSP, EGF, FIG4, HELZ2, IL2RA, KCND3, KDM2B, KLHL41, MAEA, NDFIP2, NRP1, NRP2, PARD3, PARK7, PDCD5, PDPK1, PRPF3, PTEN, RAB3GAP1, RAB5A, SCN5A, SERPINA1, SHANK1, SHROOM3, SMU1, SPRY2, TEK, TIAM1, TMED9, TUBA8, USP4, WNT1

Column: NIHMS1554664-supplement-Sup_DataSet_5.xlsx-GO_ASD-Unnamed_81
Caption: top of the list by performing an incremental enrichment analysis (Methods, see Supplementary Data 4–**5**)  Supplementary Data 5 Gene ontologies of brain disorder risk genes based on cMAGMA
Genes (49): ACTG1, ANXA1, APOC4, ATP2B2, CHRD, CLTC, CYP1A1, DDX39A, DENND1B, DYRK3, EPM2A, FEZ1, FGF23, FSD1, GGT1, GHRL, GINS2, GJA8, GRIN3B, HOMER2, IL10, IQGAP1, KLRD1, LRRC8C, MAD2L2, MRPS31, NCBP1, P2RX6, PARD3, PDXP, PIK3R1, PRKN, PTBP2, RAB11FIP3, RAF1, RGCC, RPL23, SEC24B, SGCZ, SH3GLB1, SHANK2, SSH3, SYNPO, TFDP2, TUBB4A, WDR48, ZBTB16, ZC3H12D, ZC3H14

Column: NIHMS1554664-supplement-Sup_DataSet_5.xlsx-GO_ASD-Unnamed_82
Caption: top of the list by performing an incremental enrichment analysis (Methods, see Supplementary Data 4–**5**)  Supplementary Data 5 Gene ontologies of brain disorder risk genes based on cMAGMA
Genes (46): ADD3, ANXA1, APEX1, ATP5MC1, CDH13, CDHR5, CHD1L, CLIP3, CNTRL, CYP1A2, DAG1, DDX6, DLL3, FRS3, GABPB1, GADD45A, GJB6, GNA12, HYAL1, ICMT, INO80D, ITPKB, KRT6B, LRP8, LRRC8D, MAGI2, MAPK1, MEIOC, NECAB2, ORC6, PARP1, PATZ1, PPP2R5D, PRDX6, PRICKLE1, PSMF1, PTPN2, RAC1, RNF180, SLC25A15, SPART, STAC3, STXBP1, SYDE1, TAOK2, WDR83

Column: NIHMS1554664-supplement-Sup_DataSet_5.xlsx-GO_ASD-Unnamed_83
Caption: top of the list by performing an incremental enrichment analysis (Methods, see Supplementary Data 4–**5**)  Supplementary Data 5 Gene ontologies of brain disorder risk genes based on cMAGMA
Genes (47): ACRBP, ATP13A2, BBS4, BLOC1S5, CARTPT, CCNA2, CD36, CDH8, CLSTN2, DHX30, DMC1, DUSP22, EIF4G1, FBXO45, FER, FGFBP1, FOXF1, FSD1, HNRNPD, IFNA5, IKBKB, KCNJ2, KRT16, LAMP1, MADCAM1, MYH14, NPM1, NUTF2, PDCD6, PDPK1, PRKCG, PSMD14, PTPN11, RDX, RGS2, RPL22, RSAD2, SAMHD1, SEZ6L, SLC25A38, SNRPB, SYF2, TBX15, TEK, VWC2L, WDTC1, ZC3HC1

Column: NIHMS1554664-supplement-Sup_DataSet_5.xlsx-GO_ASD-Unnamed_84
Caption: top of the list by performing an incremental enrichment analysis (Methods, see Supplementary Data 4–**5**)  Supplementary Data 5 Gene ontologies of brain disorder risk genes based on cMAGMA
Genes (46): ABCG1, ACVR1, ADGRL3, BCAS3, BLOC1S2, BLZF1, CHRAC1, CLIP2, CLIP3, CNTNAP2, CSK, DDA1, DEGS1, DHH, DHODH, E2F1, EPHA1, FBXO5, GAREM1, HAUS4, IFIH1, IFNA16, IGHMBP2, KCNJ11, KIF23, KRT14, LPIN1, LRRTM4, LYAR, MEX3D, OBSL1, OXR1, PHGDH, PLEKHH2, PPP1R9A, PPP2CA, PTK2B, PTP4A2, RANBP1, RBM25, RGS4, SBF1, SERPINE2, SNRPB2, SULF1, TXN2

Column: NIHMS1554664-supplement-Sup_DataSet_5.xlsx-GO_ASD-Unnamed_85
Caption: top of the list by performing an incremental enrichment analysis (Methods, see Supplementary Data 4–**5**)  Supplementary Data 5 Gene ontologies of brain disorder risk genes based on cMAGMA
Genes (45): ACTL7A, AHCY, ATP1A1, ATP5IF1, BCL10, BNIP3L, CATSPER1, CDK5, CHRNB2, CLCN1, CRKL, DGKZ, DNM1, DOK2, ERBB2, FBH1, FMN2, GABRA2, HNRNPR, INO80B, KCTD12, MET, NCAPG2, NME4, PARD6B, PFKFB4, PGP, POLE4, PVALB, RPLP1, RPS25, SERPINA1, SFRP1, SLC26A8, SSTR1, STAB2, TENT5C, TGFB2, THBS1, THNSL2, TNFAIP3, TTLL1, USP30, WBP4, ZMYM2

Column: NIHMS1554664-supplement-Sup_DataSet_5.xlsx-GO_ASD-Unnamed_86
Caption: top of the list by performing an incremental enrichment analysis (Methods, see Supplementary Data 4–**5**)  Supplementary Data 5 Gene ontologies of brain disorder risk genes based on cMAGMA
Genes (46): ABCA1, AGRN, ATP5MC2, CCSER2, CDC6, CHRM4, CYP1A2, DCTN1, DHX34, DPP10, DUSP8, EEF1A1, FERMT3, FGF5, FLT3, GBX1, HSF1, HTR2A, ID2, ITGAV, ITGB1BP1, LATS1, LRRTM1, MFHAS1, MSH2, MVB12A, OAZ1, PIKFYVE, PLCG1, PMM1, PPP3R1, PRKACB, PSPC1, RAB3GAP2, RALY, RNF8, SCD5, SHC3, SPOCK1, TBC1D10A, TGFB1, TIMM44, TLR4, USP34, WASL, YY1

Column: NIHMS1554664-supplement-Sup_DataSet_5.xlsx-GO_ASD-Unnamed_87
Caption: top of the list by performing an incremental enrichment analysis (Methods, see Supplementary Data 4–**5**)  Supplementary Data 5 Gene ontologies of brain disorder risk genes based on cMAGMA
Genes (46): ABL1, ACTR3C, ADAM17, ADRA2A, ANKRD27, APP, ATP5F1C, BRD1, CABP1, CATSPERE, CBR4, CCNA2, CCNB1IP1, CCR6, CDADC1, CDC23, CHRM2, CTSV, DHX9, DUSP1, DUSP28, FGF2, FXN, FXYD1, ITGB1BP1, KHDRBS1, LMO4, LSM8, MICALL1, NRGN, ORC2, PARK7, PDLIM5, PPM1G, PPP2R1A, PSME3, PTPRJ, RAB11FIP5, SMC3, SYMPK, SYT3, TIMM50, TMOD3, TRIM24, TUBB4B, ZFP36L1

Column: NIHMS1554664-supplement-Sup_DataSet_5.xlsx-GO_ASD-Unnamed_88
Caption: top of the list by performing an incremental enrichment analysis (Methods, see Supplementary Data 4–**5**)  Supplementary Data 5 Gene ontologies of brain disorder risk genes based on cMAGMA
Genes (45): ADGRB1, AKT1, AKT2, ARHGAP24, ATP5MG, BCL2L11, BPHL, BRIP1, CD2AP, CDK5, CPLX3, CXADR, DMAC2, DNAJC6, DOCK1, DUSP29, DUSP6, EFHC1, EPB41, EREG, ERLIN2, FEZ1, GDF7, KCNIP1, KCNN1, KIRREL2, LIMK1, LYPLA1, MLYCD, MYH1, ORC4, PACRG, PACSIN2, PCSK5, REC8, SCO1, SECISBP2, SLITRK5, SMU1, SNRPN, SOCS2, SRD5A1, THBS1, UCHL5, VTI1B

Column: NIHMS1554664-supplement-Sup_DataSet_5.xlsx-GO_ASD-Unnamed_89
Caption: top of the list by performing an incremental enrichment analysis (Methods, see Supplementary Data 4–**5**)  Supplementary Data 5 Gene ontologies of brain disorder risk genes based on cMAGMA
Genes (44): ARID3A, CBLC, CD320, CDC20, CECR2, CRHBP, DDX60, DGKE, DUSP4, EFNB2, FGF7, FLRT1, GABRG3, GPSM1, GSPT1, HSPBP1, ITGAV, KRT6A, MERTK, MGARP, MRPL4, MTOR, MYH3, MYH9, NCAM2, NDRG3, PDCD6, PEX16, PIK3R2, PLPPR5, PTGES2, PTPRT, QKI, SCARB2, SFRP2, SH3GLB1, SLC8A3, SLITRK5, TAOK2, TEP1, TESK1, TGFB1, TSC1, WDR83

Column: NIHMS1554664-supplement-Sup_DataSet_5.xlsx-GO_ASD-Unnamed_90
Caption: top of the list by performing an incremental enrichment analysis (Methods, see Supplementary Data 4–**5**)  Supplementary Data 5 Gene ontologies of brain disorder risk genes based on cMAGMA
Genes (44): ACP4, ARPC4, ATP5PD, CARD8, CDC7, CEBPG, CPNE6, CXCL12, DNA2, EPHB1, GIGYF2, GIT2, HMOX2, HPCA, IQGAP1, KCNJ14, LSM7, MAPK8IP1, NFIB, OTOGL, PAM, PMPCB, PPARGC1A, PPP6C, PTGES, PTPN1, RANGAP1, RAPSN, RHOU, RMDN3, RNF138, SEMA7A, SLC8A1, SMARCB1, SPTBN4, SRMS, SYMPK, TCFL5, TIRAP, TTK, UBASH3B, USF2, USP35, WNK4

Column: NIHMS1554664-supplement-Sup_DataSet_5.xlsx-GO_ASD-Unnamed_91
Caption: top of the list by performing an incremental enrichment analysis (Methods, see Supplementary Data 4–**5**)  Supplementary Data 5 Gene ontologies of brain disorder risk genes based on cMAGMA
Genes (43): ABCA3, AHSA1, BCL2L10, C1QL3, CACNB4, CD40, CDC34, CLASP2, CNOT9, CPAP, CRYAB, CXCL9, E2F1, EGFR, GADD45A, GHRHR, GRIN2A, GSK3A, H2AZ2, HNRNPR, HSD17B12, KIT, LAX1, LSM4, MAPK1, MDP1, NME5, NOTCH1, PBX3, PDPK1, POLR2D, PPP1R3C, PRKCA, PRKCG, PTPRN2, QPRT, RNPS1, RPL21, SMARCAL1, SMC3, STAT5A, TNFAIP3, UBAC2

Column: NIHMS1554664-supplement-Sup_DataSet_5.xlsx-GO_ASD-Unnamed_92
Caption: top of the list by performing an incremental enrichment analysis (Methods, see Supplementary Data 4–**5**)  Supplementary Data 5 Gene ontologies of brain disorder risk genes based on cMAGMA
Genes (41): AAR2, AASDHPPT, ADM, ADNP, BSN, CAV2, CHCHD3, CLTC, CPEB1, DHX38, DUSP1, DYRK2, EIF3E, EIF5, ENPEP, FADD, FANCC, GLI1, GNAQ, GRIA1, GRIN2A, HADHB, KCTD16, LMBRD1, MISP, NPVF, PIK3R1, POU4F2, PTPRK, RALY, RAP1B, RPA2, RPL5, RTCB, SMAD5, SNCA, TRIM37, UBE2V2, UBQLN1, UCHL3, WFDC2

Column: NIHMS1554664-supplement-Sup_DataSet_5.xlsx-GO_ASD-Unnamed_93
Caption: top of the list by performing an incremental enrichment analysis (Methods, see Supplementary Data 4–**5**)  Supplementary Data 5 Gene ontologies of brain disorder risk genes based on cMAGMA
Genes (41): ABCG4, CAV1, CD27, CDKN2C, DGKI, DMTN, DRC9, DUSP4, EFNA1, EGFR, EPHA2, FADS1, FGFRL1, FNDC3A, GABRA5, GDNF, GHRL, GPI, HOXA3, KIF14, KLHL22, MELK, MRPL32, NOP56, NTSR1, OPTN, OS9, PDGFB, PFN1, POU4F1, PPEF2, RBM42, RNF185, SCN5A, SENP5, SNRNP200, SNRPA1, ST14, STAR, TRPV4, UBA52

Column: NIHMS1554664-supplement-Sup_DataSet_5.xlsx-GO_ASD-Unnamed_94
Caption: top of the list by performing an incremental enrichment analysis (Methods, see Supplementary Data 4–**5**)  Supplementary Data 5 Gene ontologies of brain disorder risk genes based on cMAGMA
Genes (41): ACSL3, BCL2L11, BCR, CDC42EP1, CECR2, CHRNA4, CHRNA5, COA1, DQX1, EEF1A1, FCER1G, GJA1, KAT2A, KATNAL1, KDR, LGALS3, LRRC55, MAPRE1, MDM2, METTL16, MFGE8, MORC1, MTF2, NRG1, OXSM, PKN1, PLAGL1, PPP3CC, PRDM14, PTK2, RAD23B, RPS19, SACK1A, SAXO6, SFRP4, STH, STX1A, TAB1, TOMM20, TSC1, VAMP1

Column: NIHMS1554664-supplement-Sup_DataSet_5.xlsx-GO_ASD-Unnamed_95
Caption: top of the list by performing an incremental enrichment analysis (Methods, see Supplementary Data 4–**5**)  Supplementary Data 5 Gene ontologies of brain disorder risk genes based on cMAGMA
Genes (41): ADAMTS13, ATP2A2, BAIAP2L2, BCL2A1, CACNG7, CHMP4B, CHRNB1, CNTN2, DCAF6, DDX46, DNAJB2, EEF1A2, ENY2, EPHX2, GABRD, GAPDH, ITGAX, KHDC4, LRP8, MAP3K10, MICU1, MYH9, MYO1A, NLGN2, NODAL, NRG1, OCA2, OLAH, OSM, PKD2, PKNOX1, POLR2K, PREX1, ROPN1B, SHC3, SLAIN2, SNRPN, SSR1, SUFU, TAF6, WNT7A

Column: NIHMS1554664-supplement-Sup_DataSet_5.xlsx-GO_ASD-Unnamed_96
Caption: top of the list by performing an incremental enrichment analysis (Methods, see Supplementary Data 4–**5**)  Supplementary Data 5 Gene ontologies of brain disorder risk genes based on cMAGMA
Genes (41): ACSS1, ADAR, AHR, ASF1B, ATP6V0A2, BBS2, BRAF, CCND2, CDH13, CDKN1A, COPS5, DNAH1, DNASE2, DSTYK, EP300, EPB42, FZD1, G3BP1, LDLRAP1, LSM7, NECTIN4, NUDT15, ODAM, PACRG, PODXL, PPIF, PTPRJ, RHOT2, RPAP2, SCGB1A1, SH2B2, SHISA7, SLC6A1, SNPH, SRRM1, STAC3, SUSD2, TRH, VAPA, YWHAE, ZNF804A

Column: NIHMS1554664-supplement-Sup_DataSet_5.xlsx-GO_ASD-Unnamed_97
Caption: top of the list by performing an incremental enrichment analysis (Methods, see Supplementary Data 4–**5**)  Supplementary Data 5 Gene ontologies of brain disorder risk genes based on cMAGMA
Genes (41): ACVR1, ADRA2A, ALK, ALKBH1, ATP4B, ATP6V0C, BMP4, BST1, CDC25C, CDH2, CGNL1, DAB2IP, DESI2, EPHB2, GRM7, H3-3A, HTR5A, KCNB1, KIF20A, LIMK1, LSM4, NHERF1, NT5C3A, OLFM4, P2RX1, PDYN, PMAIP1, PPP6C, PRPF38B, PRUNE1, PRXL2B, RPL18A, RPL23, SHPRH, SKI, SPECC1L, SPMAP2, STIM1, TAL1, TIAL1, TNFRSF11A

Column: NIHMS1554664-supplement-Sup_DataSet_5.xlsx-GO_ASD-Unnamed_98
Caption: top of the list by performing an incremental enrichment analysis (Methods, see Supplementary Data 4–**5**)  Supplementary Data 5 Gene ontologies of brain disorder risk genes based on cMAGMA
Genes (41): AAR2, ADAM15, AFDN, ATG4C, ATP4B, CHD7, CHORDC1, CHRNG, CST3, ESRRB, FER, GABRA5, GDPD5, GINS4, GRHL3, IFT56, IHH, IL1B, IL33, ITPK1, MCL1, NEUROD2, OGG1, PCSK4, PDE4C, PDGFRA, PF4, PFKFB2, PTH, RBM17, SLC25A11, SLC45A3, SV2A, TPM4, TRIM58, TRIOBP, TRPM8, TYRP1, UBFD1, UNC119, USP45

Column: NIHMS1554664-supplement-Sup_DataSet_5.xlsx-GO_ASD-Unnamed_99
Caption: top of the list by performing an incremental enrichment analysis (Methods, see Supplementary Data 4–**5**)  Supplementary Data 5 Gene ontologies of brain disorder risk genes based on cMAGMA
Genes (41): ATP13A5, CBR1, CEP70, CLSTN1, COL13A1, CTNNB1, DHX37, EHD4, EPHA5, EPHA7, EPS8, FSCN3, GABRD, GAPDHS, GJA9, INHBA, KDM3A, KHDRBS3, MICU1, MRPL27, NCSTN, NMU, NT5C, PI4KB, PRKCD, PRPF38A, PTEN, RAB3IP, RHOB, RNF144B, RPL23, SHC1, SIX4, STAMBP, SYNDIG1, SYNJ1, TRPV4, TTC28, UCN, WNT9B, ZFP36L2

Column: NIHMS1554664-supplement-Sup_DataSet_5.xlsx-GO_ASD-Unnamed_100
Caption: top of the list by performing an incremental enrichment analysis (Methods, see Supplementary Data 4–**5**)  Supplementary Data 5 Gene ontologies of brain disorder risk genes based on cMAGMA
Genes (41): ADAM17, ADIPOR1, AMFR, APC2, ARHGAP35, ARPC3, ATP2A1, CDH2, CXCL13, DDX4, DLGAP5, DNM3, ECD, FBLN7, FLVCR1, FOXA2, GLRA1, GSK3A, H2AZ1, HAX1, HIF1A, HTR2A, MACF1, METAP1, NDUFC1, NFKB1, NPHP4, PRMT7, PTEN, SDCBP, SEPTIN3, SH2B2, SHISA7, SMC3, SNCG, SOS1, SYNCRIP, TEC, TJP1, USP22, USP42

Column: NIHMS1554664-supplement-Sup_DataSet_5.xlsx-GO_ASD-Unnamed_101
Caption: top of the list by performing an incremental enrichment analysis (Methods, see Supplementary Data 4–**5**)  Supplementary Data 5 Gene ontologies of brain disorder risk genes based on cMAGMA
Genes (41): AKAP13, ANXA5, ARHGEF7, BAP1, BBS7, BLK, CCDC88A, CDKN2C, CFL1, CHD5, CLCN1, CRYAB, CYP3A4, DAB1, DLGAP2, DVL3, EIF3E, ENO3, EPHA5, FGF18, FLOT2, FLRT3, GALNTL5, GFRA3, HPGD, MAML1, MCM5, MTHFD1, ORAI2, PSMF1, PTPRR, RPS27A, SAXO6, SGPP1, SMARCA5, SMG9, SRRM1, SRSF1, TOMM20L, UCP1, YWHAH

Column: NIHMS1554664-supplement-Sup_DataSet_5.xlsx-GO_ASD-Unnamed_102
Caption: top of the list by performing an incremental enrichment analysis (Methods, see Supplementary Data 4–**5**)  Supplementary Data 5 Gene ontologies of brain disorder risk genes based on cMAGMA
Genes (40): ABCB8, ALOX15, APOC3, ARC, BECN1, CACYBP, CATSPER4, CCN4, CCNB1IP1, CDK2, CHD1, CNP, DBF4B, DHODH, EGF, FGB, FLRT1, GRPEL1, HMGB2, ITGA2, LRRN3, MLX, NCAM1, NEK1, NPTN, PATJ, PDGFB, PRKCA, PTPRB, RBM17, RPL36, RPS3A, SHANK2, SNCA, TESK1, TNP1, TRA2B, WASF1, WNT4, ZC3HAV1

Column: NIHMS1554664-supplement-Sup_DataSet_5.xlsx-GO_ASD-Unnamed_103
Caption: top of the list by performing an incremental enrichment analysis (Methods, see Supplementary Data 4–**5**)  Supplementary Data 5 Gene ontologies of brain disorder risk genes based on cMAGMA
Genes (39): ABCA4, ARHGAP26, ARHGEF2, ASIC1, ATG4D, C2CD2L, CASP3, CDKN1A, CHD8, CHRNG, CISD2, CREB3L1, F2RL2, FZD5, GRIN3A, HSPB1, LINGO2, MAP2K5, MOV10, MS4A2, MTCH2, MYH9, NDRG1, NRG1, PPIL1, PRICKLE1, PRKAA2, PRPF38A, PTPN12, RHOT1, SENP6, SETX, SLC38A7, SPACA1, SPTBN2, TRPC4, VANGL2, YWHAE, ZFP36

Column: NIHMS1554664-supplement-Sup_DataSet_5.xlsx-GO_ASD-Unnamed_104
Caption: top of the list by performing an incremental enrichment analysis (Methods, see Supplementary Data 4–**5**)  Supplementary Data 5 Gene ontologies of brain disorder risk genes based on cMAGMA
Genes (40): ADORA2A, AMIGO3, BSN, CFL1, CITED2, CLIP1, CNTNAP2, CYP3A5, EEF1D, FBXO31, FGF17, FGF2, FOXO3, GINS1, GNA12, GPER1, HESX1, HPGDS, ITGB1, KLKB1, LRRC8B, MAPKBP1, NFKB1, NIPSNAP2, NRG2, OPRM1, P2RX3, PDZD2, PJA2, PLEKHA1, RGS2, SEMA5A, SOX4, SRPK2, STYXL1, TDRD9, TGFBR2, TMTC3, TRAF2, VRK1
